Source: Rummagene, which extracts columns of genes from supplementary tables. Genes are given as human symbols even where the study used another organism, and not in the table's order.

Genes (5): HSD17B1, MCPH1, PPP1R16A, RAB11B, ST7
Column: fgene-12-745229.nxml--Unnamed_7
Caption: steps (Figure 1A and Methods) led to the isolation of five candidate lncRNA genes (**Table 1**)  Candidate SINEUP-like transcripts dysregulated upon CHD8 KD in hiNPCsEnsIDENSG00000108786ENSG00000147316ENSG00000185236ENSG00000004866ENSG00000160972

Paper: PMC8647803
